Paper: PMC3492917
Gene lists read by software from the paper's tables and supplementary files (Rummagene). Names were converted to human gene symbols, whatever the organism studied; row order is not kept.

Column: jgh0027-1362.nxml--Gene
Caption: was confirmed by reverse transcription–polymerase chain reaction (RT–PCR) analyses using the primers described in **Table 1**  Polymerase chain reaction primer sequencesPPAR-γ2OsteopontinHNF-3βCK-18CK-19AlbuminAFPHGFc-MetMMP-2GAPDH
Genes (7): AFP, GAPDH, HGF, KRT18, KRT19, MET, MMP2
